Paper: PMC10014381
Source: Rummagene, which extracts columns of genes from supplementary tables. Genes are given as human symbols even where the study used another organism, and not in the table's order.

Column: main.nxml--Gene
Caption: of the costs can be found in the Supplementary Materials (Supplementary Figure S8) and **Tables 4**  Cost summary and comparison of different sequencing approachesSanger sequencing (PKD1/2 only), $242.55PKD1PKD2HNF1BGANABDZIP1LPKHD1
Genes (6): DZIP1L, GANAB, HNF1B, PKD1, PKD2, PKHD1
